Source: Rummagene, which extracts columns of genes from supplementary tables. Genes are given as human symbols even where the study used another organism, and not in the table's order.

Genes (171): CDH1, APC, FOS, CASP8, HAX1, PTEN, SFRP1, FOXM1, EP300, TFRC, BCL2L1, LDHB, E2F3, ARID3A, XRCC3, SUZ12, ATG5, FGFR1, ADIPOR2, BCL6, NTRK3, MSI1, S100B, NUP214, FAS, BCL2, FGF1, PLK1, FSCN1, PRDM16, TFAP2A, MMP13, COL1A1, NOTCH1, MET, PIK3CA, FHIT, CXCR4, SOX4, CD274, AKT1, VEGFA, CDKN1A, MAPK1, CASP2, GSTP1, MAPK14, MCL1, NGFR, SKI, RHOA, WT1, HK2, OLFM4, CDK6, ARF1, MSH3, BMP7, GLI3, ABCC2, CCN2, DVL2, ZEB1, LIFR, TWIST1, EGFR, VIM, EIF4EBP1, IGF1R, MTOR, CD9, MTDH, ING5, AR, MDM2, TGFB1, DNMT1, MAPK3, SMAD4, IGF2BP3, CCND1, TAGLN2, USP14, PBX3, PIK3R1, CDK4, PDPK1, HMGA1, SMAD2, ID4, TPD52, ABCG2, BCL2L11, GLI1, ETS1, TGFA, CTNNB1, KLF4, MMP11, RXRA, CDC42, IFNG, BCL2L12, RAC1, ERBB2, NRP1, PHLPP1, ABCB1, BIRC6, MMP9, ERBB3, DLL4, IGF1, PIK3CG, RET, CRKL, WNT2B, NRP2, MYC, RAF1, PA2G4, BECN1, GNAI1, BAK1, ROCK2, JAK2, STAT5B, TGFBR1, FOXO1, NR4A2, SGK1, PDK1, PIK3R3, HMGA2, FBN1, HRAS, TP53, KDR, MAP3K8, CTBP2, JUN, SPP1, HDAC5, PDCD4, ITGB3, NFKB1, E2F1, SMARCA4, SMO, BMI1, YAP1, TRAF6, SNAI1, PRDM1, AQP1, SIRT1, STAT3, PIN1, MGMT, WNT1, TP73, TNFAIP3, CDX1, OIP5, NOTCH2, HMGB1, PKM, CD44, CAMTA1, RUNX3, ERG
Column: aging-13-203556-s003.xlsx-Supplementary_Table_II-Unnamed_3
Caption: highlighted 173 genes previously associated to CRC (Figure 4 and Supplementary Figure 1 and **Supplementary Table 2**)

Genes (304): HGS, LRP5, PLK1, ABCG2, SUZ12, FOXC1, CDC42, PPP2R2D, USP14, MMP9, ARHGAP5, NRP1, YWHAZ, RHOT1, DLX5, SRR, HDAC5, SKI, MAP3K8, PIN1, CTNNB1, MTDH, AQP4, GALNT14, SGK1, AGO3, WNK4, MST1R, ZEB1, GLI1, MMP13, ABL2, E2F3, PTEN, PDE4D, FOXO1, TAB2, CCND1, NR5A2, ESRRA, RAB11A, STAT5B, LFNG, E2F1, KLF13, DVL2, WNT1, CLTC, CUL2, ABCG1, NPR1, PTBP1, FH, BCL6, GEMIN4, KCNH2, S100B, MDM2, BAG5, ETS1, NLN, SERPINB9, ELAVL1, ING5, LDHB, CD34, CLEC5A, ATG5, USP1, SEC23A, RAF1, MAPK4, DOHH, BAK1, FNDC3A, MCRS1, MTOR, ADIPOR2, ZWINT, BCL2L2, VPS51, GLI3, TGFA, BMI1, ERBB3, PKM, WNT2B, CLDN10, TRPC5, NRP2, PDPK1, MYCN, FBN1, ZBTB7A, TAGLN2, BCL2L12, ZHX2, DEPTOR, RXRA, PIK3R1, SIRT7, AKT1, CDX1, TRAF6, KDR, TFAP2A, TNFAIP3, BACE1, RHOA, OLFM4, IKBKE, OIP5, PHLPP1, SP1, MTFR1, SPP1, BCL2L11, RUNX2, STK3, FOXM1, KCNQ2, HMGA1, PBX3, SOX4, IFNG, CDH1, AR, HSPB6, STAT3, PCBP1, CAMTA1, XRCC3, MYC, CPNE3, BBC3, PAPPA, FGF1, GSTP1, ARID3A, FHIT, TP73, RAP1B, ERBB2, PIK3CA, RAC1, ID4, HRAS, PIK3CG, SEPTIN7, MAPK14, KLF4, FOS, CREBBP, CIP2A, VEGFA, CD44, TP53, SET, NTRK3, PLAG1, ARID3B, WNT9B, CIT, BECN1, SMAD4, BANP, ACTC1, IGF1R, NFATC3, ROCK2, NGFR, CDK13, MGMT, RET, PTPRK, MSI1, IGF2BP3, ELAVL4, ABCC5, ABCB1, TFRC, TPD52, CDK6, FSCN1, BDKRB2, HCN2, ITGB3, NOTCH2, TAB3, MTPN, YY1AP1, NOD2, CRKL, BMP7, PRDM16, NOTCH1, IKBKG, JAK2, FGFR1, HK2, PDK1, NOB1, PTBP2, CASP2, CDK4, CXCR4, NUP214, KITLG, SH3GL2, YAP1, ARF1, BCL2, IGF1, GNAI1, HMGB1, SMARCA4, AQP1, SMO, RAB14, BCL2L1, VDAC1, HCN4, TIMM8A, SREBF2, RGMA, ERGIC3, HOXA10, RBFOX2, PTP4A1, NR4A2, CD9, EP300, SIRT1, TNKS2, HDAC4, SFRP1, FAIM, NAIF1, RUNX3, MAPK3, ADGRL4, CTBP2, C1QBP, JUN, SCRIB, PDCD4, CCN2, FAS, TWIST1, PIK3R3, DOCK3, FOXL2, CD274, APC, FMR1, EGFR, TGFB1, SMAD2, DNMT1, NOVA1, KMT5A, POLR3D, CDKN1A, MMP14, ERG, CCBE1, CASP8, ESRRG, XBP1, PA2G4, WNT4, RASD1, MCL1, HAX1, DLL4, BIRC6, IGF2BP1, TGFBR1, PRDM1, WT1, ARPP19, VIM, EIF4EBP1, MAPK1, LIN28A, EDN1, MET, RB1CC1, SREBF1, MMP11, HMGA2, FIS1, ABCC2, PITX3, LIFR, MSH3, NFKB1, SNAI1, FAM162A, SMARCD1, COL1A1, EGR2, TCEAL1, FZD8
Column: aging-13-203556-s002.xlsx-Supplementary_Table_I-Unnamed_3
Caption: (either by report assay, western blot or qPCR) in a total of 384 papers (**Supplementary Table 1**)

Genes (170): BMI1, HMGA2, GLI3, PRDM16, PIK3CA, CDX1, VIM, ABCC2, STAT3, DVL2, E2F3, S100B, PDK1, MAPK1, SIRT1, FOXM1, CDKN1A, DNMT1, MDM2, NTRK3, COL1A1, ZEB1, NRP2, GNAI1, RXRA, CDK4, PRDM1, GSTP1, SFRP1, AKT1, BAK1, MCL1, NUP214, STAT5B, CD44, CASP2, FOXO1, GLI1, E2F1, PDCD4, MSI1, CD274, JUN, MAPK3, FAS, CXCR4, NGFR, SKI, ERG, USP14, BCL2, ADIPOR2, MTOR, ID4, NOTCH1, SOX4, HDAC5, MMP9, SMO, IGF1R, TGFBR1, PIN1, ATG5, PTEN, FGFR1, ETS1, BCL2L12, RUNX3, IFNG, CCN2, JAK2, MET, TRAF6, MAPK14, XRCC3, IGF1, YAP1, TGFB1, KDR, ROCK2, TGFA, HMGB1, BMP7, ABCB1, PBX3, KLF4, ARID3A, WT1, FBN1, AQP1, RAF1, CTNNB1, RHOA, PDPK1, PIK3CG, ING5, BCL2L1, BIRC6, TNFAIP3, EGFR, PLK1, APC, DLL4, BECN1, TFRC, CASP8, ARF1, FGF1, ERBB2, ITGB3, PIK3R1, MMP13, TPD52, BCL2L11, OIP5, ABCG2, SPP1, RET, NRP1, SMAD4, FOS, SMARCA4, MSH3, FSCN1, HMGA1, TWIST1, FHIT, PA2G4, CD9, BCL6, ERBB3, MTDH, SUZ12, OLFM4, NOTCH2, IGF2BP3, MAP3K8, MGMT, SNAI1, PIK3R3, CCND1, CDH1, HAX1, TP73, HK2, MMP11, NFKB1, CTBP2, WNT2B, CRKL, CAMTA1, EP300, LIFR, TP53, AR, PHLPP1, TAGLN2, SGK1, TFAP2A, RAC1, WNT1, NR4A2, LDHB, EIF4EBP1, HRAS, MYC, VEGFA, CDK6, SMAD2, CDC42
Column: aging-13-203556-s005.xlsx-Supplementary_Table_IV-Unnamed_2
Caption: also presented the highest correlation coefficients, ranging from 0.215 to 0.478 in absolute value (**Supplementary Table 4**)

Paper: PMC8507258
